Paper: PMC3202841
Source: Rummagene, which extracts columns of genes from supplementary tables. Genes are given as human symbols even where the study used another organism, and not in the table's order.

Column: toxins-03-00697.nxml--Antitumor_Activity
Genes (9): CD38 CD22 CD19 ASAH1 CD2 CD5 CD80 TNFRSF8 CD7
